Paper: PMC9869179 (part 6 of 7)
Gene lists read by software from the paper's tables and supplementary files (Rummagene). Names were converted to human gene symbols, whatever the organism studied; row order is not kept.

Column: mmc2.xlsx-TCGA-STAD-Unnamed_1
Genes (1267): ALDH3A1, GSDMC, PRDM1, CCNI, GSTM1, MCM8, HSD17B1, SMAD6, ZSWIM3, GNAI3, PFKP, CTNNBL1, TRIM16, TUBB6, RIOK3, ARRDC3, KRT79, PGAM1, MAFF, TCAF2, CAV2, DSP, HSPBAP1, BLVRA, IER5, CRABP2, PPP2CA, RNF11, SP4, EIF4A3, TMEM43, ARHGAP27, ITGA2, GPR82, LRRC41, CTNND1, EML4, TMEM40, ISOC1, SLC27A6, PLK3, S1PR5, EPB41L4A, WDR5B, UGT1A7, ZBTB7B, GIMAP6, IL36B, TMEM217, PLS3, LIN54, EVPLL, ABTB3, KCTD15, RNF19B, PPARD, DHRS1, RREB1, ANGPTL4, CST6, GAPDH, SACK1A, CNTNAP3, RELA, RALB, LY6G6C, IL20RB, HEXIM1, NCK1, KLF8, GPSM2, SBSN, RMND5A, CHMP2B, DUSP11, AHDC1, F2R, LPAR3, BAIAP2, PRICKLE3, ZNF185, CPEB2, SLC38A2, SACK1C, TRIM7, GPR157, KIF3B, KLK7, HPSE, PLA2G4B, VSNL1, TMCC1, SERPINB4, WDFY2, MTMR10, RARG, MUC15, RUFY1, S100A16, SACK1G, ZDHHC3, PLEKHG7, GIMAP7, PATL2, HES5, TMPRSS11F, EGLN3, TMEM134, BHLHE40, TGM3, SLAMF1, RND3, ING2, PLA2G4D, RNASE7, SPRR2E, LTA4H, RBP7, SAMTOR, LGALS7, RBM45, FMO2, PFKFB3, SLC12A6, EPHX3, IL36RN, NEBL, STN1, PET117, C1orf116, CCDC120, GPHRB, SH3GLB1, KLK12, GFOD2, CLSTN3, SOCS6, ACADVL, SEPTIN10, PLEKHN1, RRAGD, FETUB, HSPB1, HK1, DAPP1, ALDH9A1, GATB, CYP4F22, TXN, TRIM29, PKP1, NLRX1, UPK1A, CAST, JAK3, BICD2, MAPK7, DYNAP, GPR87, SERPINB1, COL9A1, RAET1L, KLHL2, MINDY1, PLP2, ZNF395, ALOX15B, P2RY1, SLC16A3, GRN, GALNT14, S100A10, SFXN5, DIDO1, MICALL1, CSTA, METRNL, CYFIP1, ADORA2B, PNLIPRP3, ATP10D, ABLIM1, GPR160, EMP2, S100A14, SFN, GYS2, RELCH, CYB5R5, TUBA1C, TTLL12, ANKRD26, MPZL3, TBC1D2, TRPS1, CALB2, ZNF770, CLCA2, MRGPRX3, TPI1, SLC1A3, CPA4, GRHL3, RAB5B, SNX33, MYZAP, REEP4, PLCD1, UNC5C, KDM4B, TRAF5, AK4, IRF6, KLC3, RALGDS, SPTLC1, MTA2, SRPX2, GBE1, HSPA2, HBP1, KRT33A, SARS1, ZNF385A, KLK13, DBNL, LIPT2, RCOR1, SLAIN2, MCC, ALDH4A1, PARD3, CELSR2, BAG3, GLTP, PAX1, ASPG, ECM1, ZDHHC21, CCER2, PHF13, BARX2, H3-3B, TPBG, TMEM184A, RAD51D, PROCA1, EIF2B2, CD164L2, WDR26, CD3G, TINCR, RABGGTA, ZNF138, MTMR1, PINK1, ATP6V0A4, ALDOC, PRXL2A, FAM25G, CYB5R2, TMPRSS11A, ANXA1, SPRR2D, NCOA5, SEPTIN5, FAM25A, THSD4, ETFDH, HERC6, SQOR, C6orf132, SPACA9, PKP3, DENND2C, FEM1C, FAT2, ACP3, KCTD9, NECTIN4, LCE3D, NELFA, PPP1R3G, PDLIM4, PLVAP, ACSS1, PLIN3, ZNF654, SPATA2, JMJD6, IL17RC, ABR, ARSF, CIDEA, CHRNG, PHLDB3, GCNT7, ARL4D, NIBAN2, FLT3, GNB2, TTC9, CTTNBP2, DOCK9, GJB3, RALA, EFS, F2RL2, CNOT1, ZSCAN5A, ENDOU, DAPL1, P4HA1, TFAP2B, FRRS1, SCML4, NOD2, MVK, CHAC1, SPRR2F, CTNNA1, STK24, CALML3, LAD1, KLHL28, S100A2, SIM2, NKX3-1, EFNA3, ABLIM3, ZNF587, NFE2L2, MT1X, WFDC12, KIAA0232, TPRG1, ATP12A, BBS2, CNOT12, FOSL2, FNDC4, RNF225, GPR15LG, TOLLIP, WDR91, HS3ST6, SFMBT2, NAMPT, APOBEC3A, KRTAP3-2, DPY19L3, KRT7, PLEKHG3, CASTOR1, B3GNT8, SLC39A2, MUTYH, ANKRD35, MXI1, ANKRD37, CRTAC1, ZNF100, KCNK7, USP43, HSPA4L, PLEKHH3, KBTBD7, SPINK5, DTX4, TET2, TP53I3, TNFSF11, ALDOA, CD1D, ENO2, VDAC2, TMPRSS13, GBP6, CPEB4, PRRG4, EIF4G2, C6orf163, KRT13, PCARE, CAPNS2, MAP2K4, GASK1B, RAB25, CCR4, TTC22, PHYHIP, NOL4L, RNH1, SPINT1, CTTNBP2NL, DUOXA1, TFAP2C, JUNB, GINS3, TSKU, IL18, ENO1, CRCT1, PPP1R14B, MTF1, NTF4, PGD, ERRFI1, EXOC6B, RNF10, SRSF6, WDR47, MYOZ1, NHLRC1, PPFIA4, FBXO34, GDPD1, PTK6, PRRT4, GCOM1, RGS14, SEMA3F, RAB10, GRPEL2, CDCA4, UPK3B, IKZF2, MYCL, SDR16C5, TGM1, HOPX, CDKN1A, CCR6, TJP1, RFTN2, PFKFB4, TMEM248, TOM1, SOX7, ATL3, KRT32, FOXE1, WDR45B, PGLYRP3, EPGN, ATP9A, ADGRF4, ANKRD31, PRDX6, EREG, CLDND1, DYNLL1, SLC10A6, PRPSAP1, PYHIN1, ANXA2, USP46, KRT80, TNFSF9, PLK2, PPP1R13L, CDC42BPG, DCAF5, CDH3, EZR, PPP2R2A, METAP1, A2ML1, ZNF431, RHCG, BICDL2, ETF1, BZW1, KRT16, CSTB, CYP11A1, PERP, USH1G, ATG9B, AHNAK, CA12, ADAMTSL4, HCAR2, SASH1, SPRR1B, LYNX1, STK4, IER3, ELOVL1, INKA1, PLOD1, ENG, RGS12, UBE2E1, SH3PXD2A, OSTF1, PDK1, WNT3A, EIF4E, BCKDHA, STIM1, KRT17, TOM1L2, PTN, ADIPOR1, DNAJB1, ZNF671, DHX35, CAPN14, KRT6B, ALS2CL, KAT2B, GRHL1, HRAS, GAS2L1, CCDC142, NEFM, CAMK4, CAMSAP1, AOPEP, ZNF587B, LGALS7B, ARF6, NPEPPS, CFAP20DC, EIF5A, LPIN1, UBE2G1, LRRFIP1, PITPNA, ARHGEF4, FAM47E, ZNF430, FAM174A, FAM25C, KLK9, FAM162A, SERPINB12, ITGA4, ST6GALNAC2, AP3S1, ERO1A, SNX9, CPOX, RLF, FBXW5, EPN2, TTI1, CBR3, C8orf58, GUK1, CYP4B1, FAM114A1, ALDH3A2, LCE3E, DSC2, STON2, GDPD3, RORA, ASXL1, SNX31, FABP12, LDHA, ELOVL4, TEK, FUT3, RASGRP3, MFSD6, PGK1, MALL, CIMAP2, RAB11A, CLTB, PGLYRP4, CWH43, PAK6, SLC25A43, LSS, MBOAT2, PCNX2, PYGL, PDCD6IP, ATOSA, NMRK1, MAB21L3, TUBA8, ENDOD1, LTB4R2, RAB7B, PMM1, GPC1, MAPT, WDR1, BNC1, MUC21, NPR3, FYTTD1, CHIC2, CDCP1, HRH1, TSPAN33, CMKLR2, CLPP, PTPN13, SYTL1, NIPAL1, SUSD4, TP73, PDLIM2, RRAD, PPP4R1, ZNF43, AKNA, LGI3, POFUT1, ITPKC, ERVK3-1, ARLN, SLC25A23, DVL1, ADM, RNF141, SPNS2, VASH1, MIEF2, DPYD, ARMC2, NUCB2, SRP68, CLCA4, ZNF678, CDC42SE1, SPTBN2, MAP3K9, PHLDA2, MAL, MUC22, SERTAD2, PTGS1, SNAPC1, SFXN1, CRNN, PRDX2, ALDH3B2, RNF223, CERKL, PDLIM5, BTF3, GJA1, SLC2A1, BACH1, SLK, TBX6, LANCL3, DNMT3A, SPATA25, ZNF107, GID4, NBPF11, FGFBP1, PKDCC, TMTC3, TIAM1, PDZD2, IL1RAP, KIAA1191, IVL, TECR, ZDHHC18, FUT6, SCNN1G, FGF11, EYA3, ABCG4, TNS3, TTLL2, ULBP2, MAB21L4, PCDH18, ATMIN, ZDHHC5, N4BP3, SPINK8, BCL10, MARCHF5, SPRR2A, SLC66A2, TMOD3, EPS8L1, IL18R1, AMOTL2, COXFA4L2, ESPL1, UCP3, PELO, RHOD, COL27A1, ARL8B, TUBA4A, SIAH2, PHF23, KRT6C, ST6GAL1, KDM3A, GOLGA2, KRT14, ANXA8, TP63, AP5S1, GPHRA, ZHX1, GRAP2, BMF, ALOX12, RSPH3, PALMD, MAPKAPK3, TIPE3, ZNF780B, CIDEB, NSDHL, ZBTB2, ARL4C, KCNAB2, GOT2, DSN1, HSPA4, MOCS3, PHF14, NRIP2, KAT14, HARS1, ANO8, WDR88, TIGD4, SPMIP4, INPP4A, ZNF417, SULT2B1, INSYN1, KRT2, NSG1, ZBTB7C, DLK2, HK2, ATM, YOD1, IL1A, VPS4B, ARHGAP5, WDR41, FBXL16, CLIP1, SEC24B, IRX1, KPRP, KNOP1, RAF1, ITPRIP, TANC1, SH3RF2, FBXO27, RIT1, PSORS1C2, SAMD9, DHCR24, GNA15, FER, SMIM5, WNK1, SH3BGRL3, MREG, P4HA2, SLFN12L, LYLDT1, PCYOX1, HES2, RBM20, ARHGAP32, KLK10, MEGF9, TKT, PLCH2, ZNF850, MYOF, SLC7A1, MKNK2, PITX1, ZNRF1, LMO7, GAN, EVPL, GNRHR, ACER1, FAM186B, HMGCR, SLC27A4, ZNF684, VDAC3, CPEB3, ZDHHC14, MAP3K6, ABHD5, ZSWIM4, RNF145, TREX2, DDIT4, LRRC4, COQ2, BNIP3, FABP5, STRN, CAPN1, KAZN, GJB5, TRPV4, HCAR3, VSIG10L, RIPK4, ACSL1, TMEM254, ZFYVE21, FAM110C, ARPC2, CXCR2, RAET1G, ACOX3, SH2B3, FGD3, SLC16A6, PIGM, TBC1D10A, SERPINB3, RAB18, DNAAF10, PITPNM3, NIPAL4, PASK, TACSTD2, IL1RN, GIMAP8, GIMAP2, SACK1B, F12, TMPRSS11D, PROM2, PPTC7, PDCD4, PPP1R3C, ZNF561, ASTE1, ARHGAP23, WASF2, BNIP3L, ZNF611, MBD2, PERM1, TALDO1, CERS3, TMEM79, GRPEL1, TMBIM1, SDC1, PRTFDC1, CARD18, STAMBP, P2RX3, DSG1, REXO2, DGKA, P2RY2, PLAAT1, SDR9C7, EHF, CSRP2, ANGEL2, TGFA, SLC61A1, ZNF124, SPSB2, EEF2, ATP6V0C, UBE2D3, DSG3, MID2, LTB4R, PLEKHM1, AMFR, ZNF444, ANKDD1B, COPS4, RMND5B, SRY, TMEM154, SAMD8, DAAM1, KRT24, MAPKBP1, SLC46A2, COPS2, LRRC8A, MKRN2, MAX, BDKRB1, PELI1, RAB5A, PIM1, TMC1, DLST, HS3ST3A1, ZNF365, DUSP14, NKX2-8, TIFA, PDE7A, LPAR5, MTPN, PGM2, RNF169, PGAM4, IRX3, BBOX1, CAPN2, SPHK1, GRIP1, PRSS27, WNT7B, USP53, RAET1E, UPP1, MAP2K3, PORCN, S100A9, MIF, SLC6A11, ARHGAP10, IGSF3, OXSR1, MSANTD2, FANCF, SEC24C, PRDM16, PHACTR4, PPP2R2C, SLC16A9, VAT1, EFCAB13, PPP1CB, SYNPO2L, MRFAP1, FOXA2, NDRG1, TIPARP, FHIP1A, SERPINB13, SPRR3, RNF39, NHERF1, IL36A, FMO3, DPCD, KRT4, SCNN1B, PIGN, KLHL18, ZNF436, KRT1, MPIG6B, FOXN1, MINK1, CRISP3, INPP1, COX19, EPHA2, KCMF1, KRT6A, ST3GAL4, ZFYVE1, DEAF1, TFAP2A, DRICH1, VPS37B, RAD23B, BNIPL, ZNF22, AHNAK2, UBXN6, FOXI2, CDK7, TUFT1, PHLDA1, ZNF792, OTOP2, PTGR1, SYTL2, BSPRY, ZNF680, SLPI, HNF1A, KIF1C, ZNF426, TP53INP2, LY6D, ELL2, FAM135A, KRT5, KLK11, KLK8, TMEM233, KRT15, CNFN, CDKN2B, EIF4H, CITED2, AIF1L, CDK5RAP1, ATG4C, KCTD1, NECTIN1, NT5C2, RNASEK, THOC3, HDAC3, GJB6, LRRC8E, SLC20A2, BCL6, LYPD5, TICAM1, LMNA, SOWAHC, COMMD7, ITGA3, TEC, GJB2, HILPDA, KRT3, CD207, TSPAN14, KRT31, TGM5, S100A11, LGALSL, NDRG4, ADH7, PLD2, FLG, NOL3, GLCCI1, CLIC3, NAGK, RAB38, GM2A, FAM219B, TMPRSS11B, SLC6A9, PAX9, NFATC2, LAMC2, ARHGAP40, VLDLR, IQCE, SLC38A11, PI4K2A, ARG2, SLC6A1, RANBP9, GYS1, DUOX1, IFFO2, LYPD3, MNT, SERPINB5, GPATCH1, AFF4, SH3GL3, S100A12, FCHO2, RBP5, S100A8, GIPC1, PPP2R5C, SLURP1, ADK, HECTD1, TSPO, SERPINB8, AQP3, POFUT4, ZNF239, SUSD1, NCCRP1, FGFR3, EMP1, SBNO2, ZNF750, CAPNS1, THADA, ATP6V1D, PCDH17, PARD6G, TRMT44, TSLP, KANK1, MAP3K4, EMID1, ATF7IP2, NDST1, RLIG1, TRIP10, TPD52L1, SLC13A4, DMKN, CRYBG2, C5orf46, SMAGP, SPRR1A, NDEL1, RNF103-CHMP3, TSC22D2, MSMO1, TP53AIP1, MGLL, DUSP7, SMAD3, OVOL1, MAST4, ADAMTSL5, UBAC1, FNTB, SERPINB2, SHMT1, EDN2, NHP2, ACTG1, CARD8, RAP1GDS1, UBAP1, HENMT1, NBEAL2, ZNF552, RHOA, ARAP2, TAF4, IPPK, C20orf96, ANXA8L1, HRNR, ADPRS, DENND4B, NAB1, DEFB104B, HEBP2, VASN, LAMB4, PADI1, RNF222, FAM13A, CACNA1D, SLC37A2, TCP11L2, POLR2A, MED31, PLCG1, TENT5B, MAP2K1, GPX3, SEC14L2, LDAF1, CD9, PPP2CB, HERC3, CARHSP1, TMEM98, CTNNBIP1, ZAP70, RNF32, DDX27, A4GALT, PPL, TNIP1, FOXP4, KMT5A, SPAG17, EPS8L2, KRT78, DSC3, PPM1J, FOSL1, DUSP5, KLHL21, EPHA1, FRAT1, PKM, ZFP36L1, CLDN17, UBC, OGFRL1, ZBED2, NEFL, ACTR1A, SPINK7, FSAF1, N4BP1, IL26, LRP10, ARK2C, CRYAB, IRX4, ZNF366, USP6NL, PIWIL4, ZSCAN12, KCTD11, EHD3, CIPC, SNX24, SH3GL1, PALS1, MEAK7, PHAF1, PRSS22, RHOV, SEMA4B, SOX15, CCNG2, NOA1, SLCO2A1, FRMD6, TMPRSS11E, NCKAP5, SUSD6, KLF5, YBX3, SREBF1, CDKN2AIP, LNX1, CYSRT1, KDR, ZCCHC3, EDNRB, PREX1, SLC6A8, TTC13, CDA, GALNT1, FTH1, C15orf62, TRIL, WDR20, NRBP1, IGFL1, ANKRD61, MARCHF7, MAP10, FLII, ZBTB5, ZNF736, CSNK1A1, GTF3C1, TGIF2, PHOSPHO2, TXNDC17, MPZL2, MXD1, ARK2N, SCEL

Column: mmc2.xlsx-TCGA-TGCT-Unnamed_1
Genes (1980): BLZF1, KCNV1, RND2, MAD2L2, ERN1, KMT2E, LIN52, SLCO4A1, HDAC9, HEBP2, L3MBTL2, TOMM20, ARID4B, TEAD4, COQ5, TRIM66, CRYBB1, TFE3, ZNF627, PDIK1L, ZNF529, ZBTB37, RRAS2, TTC7A, ZNF571, E2F2, SAMM50, ZHX3, FBXL14, MIX23, UBR1, SRBD1, TLCD1, STX2, ARSL, GCNT2, PSMA5, AVPI1, MT1F, PRR12, RCC1, ARHGAP28, JARID2, CMTR1, IFIT5, ABCF1, SVIP, PPM1A, ACOT7, ZNF623, DDIT4, JMJD7-PLA2G4B, KPNA6, ZNF182, TAGLN2, ANKRD12, THYN1, RHNO1, RAB34, SLC6A3, PHGDH, FRY, PBX2, PLD2, MEX3A, KDM1A, LANCL2, WHAMM, IQCH, ZNF214, POLH, ZNRF2, SLC12A6, PHACTR1, ZCWPW2, DPY19L1, AKIRIN1, FTSJ1, HSPB2, TSLIG1, MKRN2, BCL10, GRB2, H2AJ, RNF181, ERO1A, UQCRHL, REL, ZNF547, ZNF329, ZNF610, PITPNM2, SF3A3, PDIA4, SRSF4, QRFP, ARPC2, SRGAP1, CCDC43, RNF146, GDF3, FAM149B1, MFSD2B, SYNRG, MIMS1, NBPF12, APIP, PSMD10, PRAG1, ARVCF, PCNX1, TASOR, MT1X, GARIN1A, PLEKHA1, GPATCH11, GOLGA1, RAD51AP1, TMEM169, CHRNA7, PDZD8, DMXL2, NMB, LUC7L3, ANO7, BAIAP2, DCAF5, KMT2A, SEC22C, TYMS, SMAD5, NOP10, TSR2, FBXO30, ZSCAN2, ATP5PD, DDX54, ELMO3, PLK1, CLDN15, ZNF396, ZNF117, OGT, HESX1, SLC30A4, IFNAR2, PLEKHA7, TNS4, PACSIN3, PDE4C, PRB3, SNX29, CGAS, MRPL1, GAD2, ODF2, ZNHIT3, RPL24, NRN1, SNF8, METTL4, ERVMER34-1, TMEM161A, FGFR4, SLC29A1, DNTT, MVB12B, BRPF3, KDSR, PERP, HES3, ZNF229, ANKRD31, ABCG2, F11R, ZNF181, NUP43, BICDL2, TMED8, MAFF, AMMECR1L, NANS, ELK4, DNAJC8, TPR, TIMM10B, FRAT2, TREML1, TNFRSF10B, SMIM3, HECTD4, ZNF211, DNMBP, MARCHF8, C1orf174, TXNDC17, COX7B, VPS13A, SUFU, AGGF1, UGP2, JPT1, SIX5, TP53INP1, DDX6, C8orf58, F2RL1, SAMTOR, HNRNPM, HYKK, INF2, ZBTB43, TENT5C, BSN, FAM13B, DCPH1, NEDD1, PNMA8A, HEATR5B, MAGOH, ZNF280D, ERCC6, EIF3I, BCLAF3, TBC1D2B, PPP1R1B, PTPRZ1, SPP1, SYNJ1, ZPR1, CERS4, BNIP2, NCK2, ZNF10, C15orf61, UMPS, EFCAB7, TTL, PYGO2, CREB1, CLIC1, TMEM179, MUC4, PSMB3, NECTIN4, MRTFB, DDX18, EIF2B2, FSD1L, RAN, NHSL3, PREX1, KLHL24, CWC27, APC, STK4, ARFIP1, RNF6, RBM7, RNF220, VPS25, C10orf143, MTHFD1L, MYZAP, CUX2, SCN1B, TBL3, CDC20, FXYD4, RBM5, SH3BP5L, BHLHE23, GPR3, FDXR, CHMP4B, FHIP2B, BICRAL, KIF24, TRIM13, DHDDS, BLOC1S4, ARG2, HSP90B1, IGDCC3, ZBTB34, ZNF845, FAM53B, LIN28A, EYS, IDH3B, CRIPTO3, POMP, TPST2, B9D1, NBPF15, MRGBP, GRPEL1, AP3B2, PDK3, NLRP14, MGST1, PUM2, PCYOX1, GXYLT2, TRAK2, FBXL4, SURF6, CDIP1, STK25, GNE, DNAJC19, CUL9, JPH3, ZNF347, VGF, ZMAT2, CXCR2, PXN, THAP10, SHMT2, ATP5MC1, ZCCHC9, CNOT4, NRXN2, PCDHAC1, ZNF345, RBM24, LSM14A, STARD9, CYB5A, TP53BP1, FMN2, AGAP5, PSMB6, EIF4E, TUBGCP5, KCNC1, HK2, LSM12, PRAME, SUPT20H, CDH1, SHOC2, ATAD3A, CTNNA1, PSMC4, FITM2, DCLK1, SSR3, TBC1D20, ZNF461, PODXL, PEX11A, POLR3G, RASIP1, SHC1, MGAT3, LRRC47, BHLHE40, COX7A1, RFC5, NT5C, SLC35B4, WNT2B, SIPA1L3, CASP3, ZSCAN30, ZRANB3, IDH1, SARS1, POGLUT1, BTAF1, SEPHS2, SEC61A2, MED8, ZNF227, GNPNAT1, MATCAP2, UPF3B, IFITM3, TUBB8, MTCP1, SNCG, FBXO41, DIP2A, NBPF20, UHRF2, SCAI, MTUS2, ZNF528, HK1, PLPP2, ANKLE1, WRAP53, SRRM3, SELENOT, POLR3K, TBCA, SINHCAF, PDLIM2, HDAC3, SC5D, SYT12, ADAMTSL3, ATP6V0B, BNIP3L, UHMK1, PIPOX, ABHD17B, TIAM2, ATOSA, ZNF569, PARP16, SLAIN2, BLOC1S3, NEFL, GPR19, UBASH3B, ANKRD36, CCDC22, SLC2A1, STC2, RHBDD1, ALMS1, UQCRC2, TMEM39B, DDIT4L, DFFA, SALL3, C7orf33, PIK3CB, PCMTD1, CD24, EVPLL, BCKDK, ZNF589, USP10, STK36, ZNF526, MSL2, KEAP1, RICTOR, ZNF665, SLC18B1, ASAP3, ARC, TNFRSF10C, HACD4, TRIM52, CALR, DTD2, SNRK, UBE2D2, OGA, ZNF664, ZNF549, GVQW3, PDIA6, TEX261, AKAP5, CASQ1, POGZ, CCSAP, MTFP1, CRYGB, DUSP19, R3HDM1, LRRC2, HPS4, MTURN, ZNF557, SLC22A5, ALAD, TTC19, MANF, MINDY2, ZNF417, SMCHD1, ZNF81, APOBEC3F, CCDC181, BBS4, REXO2, ZNF233, NRAS, SIK2, ZBTB5, PIBF1, RBPMS2, AFDN, CUL4B, MAD2L1, PABPC1L2A, SUMO2, FARP2, ERBIN, ZSWIM8, GRB7, EXOC6, MRPS22, THOC3, TK1, LRRC37B, UNC5B, MRPL19, ERVH48-1, PRDX2, SLAMF9, MRPL48, COPS7B, CPO, PARL, MRM3, PSMA7, ATP5MC3, CHD6, CRBN, HECA, AP3S1, CEP104, GSPT1, SERPINH1, TERT, FAM217B, LSM3, SPRY4, CIC, HSF2, SEMA4B, SEPTIN6, CPSF4, ZNF532, HPRT1, USP43, NT5C2, FAM117B, YWHAE, ETFBKMT, ZNF407, REDIC1, EMC1, ZNF548, MRS2, C17orf107, TBL2, PDXK, CHRNE, CRYBB3, STIP1, SMAD7, COXFA4L2, ZNF599, TSN, NME1-NME2, TEX2, ULBP1, XRN1, TXNDC15, ZFP62, TTC33, ARL6IP6, PAWR, DPPA2, VDAC1, ZXDA, BAX, B3GNT7, REV3L, IFT88, INPP5E, LIF, GRIPAP1, PAK1, DNAH10, EML5, FAM20B, SERPINB5, ZNF608, UBL3, MECP2, CDC50B, MIER3, DGAT2L6, PABIR3, GLCE, GNB2, SORL1, SLC1A5, FAM221A, TRIM75, IMPA2, ARRB1, SPINT2, ZIC3, SERPINE1, SHISA5, LRRC34, TSLP, MEF2D, ATXN2, CLDN23, ATG2B, OSBPL10, KCNK13, MAIP1, SFXN1, PSAT1, BBC3, CEP19, DCAF6, MAD2L1BP, PPP3CC, LRRC63, KDM2B, ABL1, FAM193A, ENO1, NTMT1, KISS1R, POPDC1, ZNF471, NPM1, MRPL10, ANXA2, ZFAND1, CASD1, SPDYE1, CCL7, LRFN5, PRKAG1, NRN1L, POLR2G, EGLN3, ZBTB1, TULP4, KHDRBS1, HFM1, NRG2, AP1S1, G2E3, PPFIA4, RAI1, NPW, NOB1, ARID5B, ATP5F1B, ZNF331, MRPS15, CBS, UTRN, BARX1, SCNN1B, ERAL1, CSRNP2, SLC4A7, PPARG, FOSL1, TRIM2, VAPA, TMEM278, PHLDA2, MCM9, ATP6V0E1, NMI, DLG2, CRIPTO, SLC43A1, ZNF8, SH2D4B, LYAR, RSBN1L, FPGT, GALNT7, SAPCD2, PTPN4, MAN2A2, SDF2, FADS3, MOS, TERF1, FAM168A, HCCS, CAMSAP1, EXOC3L1, COA3, ABHD16A, MCUB, OPHN1, ECH1, IL23A, KRT8, SP5, HOMER2, ATR, ZNF148, CHST7, SMIM43, KRTAP10-6, TRAP1, EFTUD2, DENND4A, ZFP14, COL7A1, VPS50, GPKOW, HCN4, ZFP91, ZNF337, BRD10, ZNF197, SLC3A2, PNMA1, COXFA4, ZNF280C, DCAF12, EP400, TTBK2, PSMD3, ATXN7, FAM9C, SLC35B1, NRDE2, ZNF844, SMS, ALDH3A2, MAST3, INTS15, SZT2, GAS2L1, SOS1, ANO3, EIF1B, CBLB, RBFOX3, MIDEAS, UCN2, EIF4ENIF1, ZMPSTE24, CHCHD3, ZNF184, FBXO34, PPP6R1, ZC3H6, FCF1, POU3F1, RPS27L, ZNF624, SH2B3, OCRL, NDUFS4, MYCT1, UNC79, ZNF292, AP2M1, PIK3R3, STAM2, KANK1, COQ3, FGF2, RAB11FIP2, ZNF462, PGBD2, TRPM2, ULBP2, NDUFA9, PRELID3B, UBN1, PPIF, PIKFYVE, NCOA7, ADPGK, SEMA6A, GRAMD4, ANKRD52, PAN3, BTRC, MTCH1, ATP7A, TRANK1, CABP1, BLTP1, ARL16, ZNF510, NKIRAS1, CARF, PARVB, DDX4, RBM48, KLF17, AK5, SERPINB9, HDAC6, WDR5B, ELL, RPRD2, CLPSL2, CANX, ATPAF2, SNRNP40, WNT3A, RPL23A, PHF24, BBS10, ME1, TNFRSF12A, MLF2, TIMCC, LARS1, NONO, ZNF638, GPR143, NBPF3, TFPI2, SLC75A1, CTDNEP1, RPS6KA3, CDKL4, SNRPD1, ZNF850, TPI1, CYP2R1, WDPCP, MRPL11, GMPS, NCOA6, JADE1, LDHA, LCA5L, PSMD7, GNAQ, ZSCAN32, ZNF671, PRKCZ, CD300LB, MOG, KIF3A, PDE8A, PTMA, TTC1, MOB3B, PLA2G10, TRIM68, CPLANE1, LRRC57, TCP11L1, TTC28, PFKFB3, PSRC1, ZNF383, MRPS18C, KCMF1, ZNF79, NGFR, MAU2, RETREG2, BCLAF1, ZNF862, CARD8, KRT18, CCP110, ZNF142, NLRP2, GTPBP6, COX7A2, MTMR3, EMD, GBX2, ZNF641, TNFSF9, PRPS1, ANKRD27, PTPN9, TMED5, PGK1, ZNF583, GATAD2B, RPS6KC1, JAM3, KANSL1, RANBP17, DNHD1, RNF167, NPPB, BBIP1, ETV4, CSMD1, LCOR, APOBEC3C, TALDO1, BICD2, TOP1MT, ZNF783, WAC, VAT1, RAET1L, NDUFAF2, GAPDH, PPL, SNRPN, CAMLG, TMEM131, ZBTB38, WNT5B, KMT2B, GJA1, PLEKHH1, PCBP1, NUP85, SLC39A1, PPARD, AFMID, B4GALNT1, SLC16A3, SYT16, PPIE, AHCYL1, ZNF333, ADH5, GH2, MEGF9, FBRSL1, GNPDA1, GLRX3, KATNB1, GALE, UQCRH, ZNF776, SPATS2, GPI, TMEM154, FAM131B, CIZ1, FRMD6, HIPK3, ITGB5, COMMD7, EFEMP1, PPP1R14B, STOX1, FSCN1, SHISAL2B, KREMEN2, PLOD2, P4HB, SAT2, HDAC1, SYTL4, NR1D2, NCOA2, DPM1, PLAAT3, HYCC2, TRIP6, GABARAPL1, TMEM14A, MRPL21, GRM2, SMAD9, PPIB, RASA2, TET2, SOCS4, FCHSD2, NFKBIL1, SEC16A, EPHX3, CIAPIN1, ATRN, CCDC134, RAB13, ATM, DIMT1, VWDE, SAP30L, OPRD1, SRP68, INTS6, FCGBP, PLS3, FTHL17, TCF19, GSTO1, OVOL2, MRPL58, CLDN6, PALS1, SAP30, NEDD4, ANKRD26, MARF1, FXYD5, ACVR1B, IL34, PDCD4, TIMP4, BNIP1, AFTPH, KIAA1958, DEPDC1, GOLGA6L9, ZNF302, ASB7, PGD, ATG4A, TRIM6, LDLR, DYRK1A, FBXW2, ABHD6, CCDC124, DCST1, FMN1, ASPM, NEK1, KLF7, FAM227B, PUS10, CHD2, AMZ2, ZFP28, PCGF2, MIA2, NHP2, ZNF236, MRPS34, AURKB, CR1L, ITPRIP, ZMIZ1, PCSK9, MEIS3, TMEM245, ZNF382, DFFB, DDIT3, SLC9A1, EXOSC7, EZR, P4HA1, ZNF566, SPESP1, TMA16, PGAP6, LINS1, SLC7A11, POLR2E, PGGT1B, ZDHHC4, DNMT3B, MAPK9, LTA4H, G6PC3, RNF7, SLC11A1, BMF, CCNY, RAB19, CDIPT, HBA1, PHTF2, AK2, ARID4A, GOT2, RSPO4, ELMO2, TSPYL6, CACHD1, BOD1, PFN1, AP3M1, CLPSL1, IGSF9B, TAF9B, ENTPD5, KBTBD4, CASP8AP2, CLN8, SLC16A1, FAM199X, PDE3B, HMGN5, SACK1G, NIPBL, DDX10, PCBP2, DEFB108B, STRIP2, CDK13, EIF5A, ASPHD1, SNRPA1, TDRD7, EXOC2, SNRNP27, C7orf25, ACTN4, ZFP82, AGMO, ALDH7A1, KIAA0232, LY6E, RCBTB2, CD9, RIOK3, CASP2, MTCH2, CPNE7, SGPL1, STXBP6, PLA2G2F, APBB2, ZNF527, PLIN2, NUP54, OSTC, PDE6G, CARD11, HPDL, DPPA3, EID2B, SLC31A1, ZNF155, DCTPP1, DDX41, ZNF140, CDKN1A, KCTD2, MAGEB1, RBP7, RFNG, TEP1, TIMM8A, TDRD12, TXLNA, HAND1, MLX, TJP2, PODXL2, RPUSD1, NES, RALGAPA1, MPG, ZNF2, TRIM26, ZNF582, DKC1, ZNF875, PHB2, HDC, ZFP30, ZNF395, GSR, FDPS, NIT2, SLC7A3, HIGD1A, SLC9A8, AREL1, SLC25A11, CPEB2, CDC42, FGF4, ZNF324, NLRP7, PSMB5, DLAT, VDAC2, SMG7, LDLRAD3, ATP5PB, EDEM3, MGAT5, YBX3, ARHGAP8, INSIG2, MRPS7, MAPDA, ARHGEF11, NAPB, DDX53, HNRNPD, N4BP3, SACK1H, CATSPERE, RCAN3, ATAD2, RC3H1, POLR2M, F8, CD47, DNAJC7, NOP14, IRGQ, DNAJC22, NR6A1, MZT1, FNDC5, MED30, ZMYND8, SRY, TAX1BP3, FKTN, CHN1, APOBEC3D, PKP3, DDX17, DLL3, KNG1, PHB1, HNRNPA3, ERVW-1, STRADA, RTKN2, PNPLA5, CCNE2, SCAF8, ZCCHC17, KIF2C, BAG5, ZNF234, NOBOX, MT1H, GBE1, NKX1-2, CCDC172, MRPL51, PDHA1, TBL1X, ENTPD4, ZNF514, NXN, OVOL1, PIAS1, AP1M1, STAT2, ABCB7, TRIB1, RPS27A, CETN3, GRM4, RFT1, HSD17B1, SLX4IP, RAB22A, C1orf52, PCDHA13, TMCC2, BCAP29, WDR77, MAP1A, DBNDD1, FBXL20, ACTG1, ZNF689, BNC2, HNRNPA0, HPS5, ARFGEF3, CHMP2B, OTUD7A, TSEN2, ZFP57, HERC1, WDR88, ZNF175, ARHGAP12, SLC25A5, PRDM14, USP53, IFI16, PEF1, NUP214, DPP8, TMEM267, BEND6, FMNL3, SLC22A23, WDR62, SLC6A8, ABL2, FSIP1, CPEB1, DGKH, SPMIP10, ZNF30, GPAT3, ZNF285, PGM1, ZNF543, TRAF6, STYK1, RSL1D1, VPS51, COPS3, RMND5B, PSMD11, TNFRSF1A, MYBBP1A, PHLDA1, HLCS, ANXA1, GPATCH2, ANKRD36B, MGAT4A, ZNF235, ZNF33A, CPOX, PCDHAC2, AP2B1, PIWIL4, STK39, SLX9, ZSCAN9, ARLN, CXCL8, PSMB2, TRIAP1, CYP2U1, RPIA, CEP120, PTP4A1, ATP9B, LNPEP, IER3, SHMT1, MERTK, QPCT, CACNB3, GLOD4, F12, PGAM1, BMI1, PURA, PPP4R4, BRIP1, ATP8A1, PROCR, SV2B, SNX1, TUBB2A, RCN1, UCK2, LRRIQ4, CCDC126, KLHL20, EVX1, ZNF418, FUS, IFITM2, PREPL, BRD1, VSNL1, EHBP1, KLLN, NARS1, SOX2, CHCHD7, C15orf40, GPC4, METTL22, KCNQ2, LDHAL6A, FRMD3, NAA11, GEMIN7, ZNF420, CD200, CGGBP1, EIF2S2, SETX, ZNF606, EPHA1, TKT, KCNK10, BORCS7, ZNF230, CKS1B, TIMM8B, SECISBP2L, PRR35, MIOS, RBM22, PFN2, RC3H2, ZNF518B, EEF1A2, C2CD3, BDNF, RAB9A, TTC17, MAP4K4, NDUFS5, L3HYPDH, BTBD9, VMP1, GBF1, FANCC, HSD17B4, LCMT2, GDF15, MAFK, SNX19, IDH3G, RALGPS1, RTCA, CPAP, GPR82, RNF123, TFR2, UQCC5, RIC8B, TMEM17, DDB2, ADAM23, GADD45A, LIN28B, WDR18, ZNF773, ENSA, GLTP, HOXB1, GPN3, AKAP11, MT1E, SPRY2, PRDM2, LIG4, C1QBP, ZNF14, SPRTN, NKTR, CSRP2, KRTAP10-2, DTD1, DDT, NCOA1, TMEM102, SOCS1, CEP290, USP16, PDGFA, TMTC4, TNFRSF8, ORC1, DISC1, IFNE, HINT1, NUTM2D, EIF4EBP1, TXNL4A, AARS1, ATP5PO, LGALS12, MYBL1, DSTYK, MRPL37, PNPLA8, PCDHGC4, SLC29A2, WDR82, CTH, CHD7, PRRT3, SPDYE3, CYC1, FKBP4, TAOK2, PARK7, ZFP37, DNAJC13, SPAG7, POU2F3, ANKRD33B, TMEM158, AHI1, MED23, SYNE2, TBL1XR1, DENR, PPP1CC, WBP11, HMGA1, SENP5, GNL1, TSPAN14, SCN8A, CCSER2, PCNX4, PPP1R3D, SP3, SCNN1A, NOAZFP, TMSB4Y, PRDM1, PPIH, MAP2K3, RASSF8, CNTLN, PIWIL3, NUDC, LYPD5, TRIP11, UBQLN4, SLC25A3, ZNF264, PROSER3, FUT8, DZIP3, GABRB3, PPP4R3B, PABPC1L2B, GOLGA3, UBE4B, CAND2, GGPS1, YBX1, EIF4G3, GTPBP3, CFAP95, NODAL, IFT172, FGFR1, CRYBG2, TMEM106B, PPP1CA, TSGA10, POLR1H, ARPP19, BCAS2, LMNB1, SANBR, DACT1, CDAN1, ZNF157, CAPZB, LMO2, ZFAND4, BAHD1, SPG11, THAP5, SLC25A26, SPMIP4, ZNF658, OSBPL3, UBE2M, SPECC1L, IGIP, KYAT3, ADNP, TIMM21, PYCR1, SERTAD2, BTBD7, TRNAU1AP, HIVEP1, SP8, SLF2, CAPRIN1, HBA2, FNBP1L, HUS1B, ZNF429, SDHB, S100P, CERS6, C12orf57, ZNF738, TARBP1, MOSPD1, NMRK2, ATF2, SEPHS1, ZNF497, MID1, R3HDM4, LSM6, DICER1, MRPL13, SHOX, DUSP18, GOLGA2, RPL39, VBP1, NUDT15, ZNF878, DUSP5, ACVR1, GRAMD1C, RPL10, CRB3, SESTD1, SEC14L4, MOCS1, DRG2, MT1G, ZKSCAN8, ALDOA, PIK3C2B, ZNF518A, USP20, PRR13, TARDBP, MT2A, GRSF1, PLCE1, VPS39, LRRC49, PHF2, TMEM260, ETAA1, HTR3A, LCA5, HSPA9, RNF216, WDR48, SERTAD1, TRAF4, ZNF530, CLDN7, ZNF607, BZW2, MARVELD3, POLR2H, RNF17, VAMP4, NBPF9, TRIM71, RSPRY1, EIF2S3, FBXL5, C17orf75, ESRRB, DMTF1, ATF1, SLC38A2, DEPDC4, ZNF570, LASP1, TSG101, PCGF5, HEATR4, TSGA10IP, SETD2, RRAGC, ZSCAN10, CCDC14, EHMT2, CDK16, HBEGF, ZFTA, FXR2, MAFA, RBL2, RFXAP, HSBP1, LANCL1, PASK, ZNF226, LDHD, GPM6B, RPAP3, CDX4, NBPF11, GZF1, GOLGA5, ATF3, SEMA4F, ZNF550, SH2D4A, CCNA2, ZNF135, TSC1, TMCC1, FER, XKR8, RRM2, RCOR3, EPB41L4A, SLC34A1, PLD5, BNIP3, ZFP69B, TAF5, PIAS3, OXSR1, SKP1, CFAP20, RFPL4B, KLF12, ALG6, FOXD3, MFN2, KLHL15, KLHL9, CLIP1, ANKZF1, ZNF540, PRDX1, SZRD1, SCNN1G, CDCA7, TOMM7, PDAP1, KATNBL1, IKZF5, BTF3, RIN1, TRIM16, EPHA2, CCDC137, ARHGAP21, FLVCR1, SERINC5, ZNF655, PPIA, APH1B, RBM19, ZNF398, ENTREP3, ETF1, IQCE, STIM1, ZMAT1, PUSL1, C10orf88, GEMIN4, PITPNC1, MLST8, PPT2, CYP20A1, MKNK2, GLS2, PCNP, CCDC47, SFMBT1, USP6, JOSD1, C19orf44, ZNF674, ARHGDIA, DZIP1L, KATNAL1, ADM, SERBP1, RFLNB, UEVLD, HABP4, ICE2, PRPF38A, ZNF600, RFC2, SCYL3, TRIM60, STRADB, ZNF737, DPY19L3, STT3B, HAS3, PDZD4, RHBDF1, DNTTIP1, NR2C2, EPC1, MYO9A, DUS1L, ERRFI1, C22orf39, MMADHC, SELENOF, MYC, CCDC51, PFKFB4, TRIM3, HNRNPUL1, TMEM52, TBC1D14, TMEM168, ANGEL1, RBBP4, IL1RN, SLC25A4, NISCH, CDH26, RBM11, ENY2, NRCAM, UBE2G1, FABP5, SLC35D4, MEX3B, RHOQ, GSTT2B, BMPR1A, LYST, ZW10, LHFPL3, SNRPC, TTPAL, KAT6B, SSB, PABPC4, GLO1, DGCR2, CAMTA1, TLN2, ELMO1, YIPF1, ATP2B1, MRTO4, PKM, RAB35, RPS6KA1, STAC, CDC42SE2, P4HA2, SERPINB6, MNAT1, PIGH, APEH, USP42, KIAA0513, TEAD2, BECN1, EXD2, RNF180, IGF2BP2, RENBP, ZNF90, PELO, HES2, HEATR5A, CXADR, CNOT11, PEX11B, MTMR12, ZSCAN29, CEP350, CSNK1G1, VSTM1, ARHGEF16, CD300E, VTI1A, RAB36, MARCHF3, RPS6KA5, VPS26A, ZNF223, NECTIN1, TIMM22, RRM2B, CCDC171, FOXH1, PTTG1, CHST4, SCAPER, LCLAT1, BCAT1, UXS1, CREBRF, PIP5K1B, DRAXIN, CNOT8, DNAAF9, C1orf74, AIMP1, TRPM7, YPEL2, ZNF565, EIF6, NUDT17, THG1L, USP49, OR1F1, FOXRED2, CALB1, COG6, USP44, OR1L8, MTMR10, PIK3CG, PBDC1, UBE3B, PSMA1, INPP4A, ZNF45, GCA, LY6K, ANKRD36C, NOCT, SMPDL3B, PTGES3, STXBP5, PDHB, ACHE, EXOC8, RBMX, PPP1R8, CDC6, POLDIP2, DOP1B, ZNF274, CEBPG, LITAF, FAM162A, CPEB3, FRMPD4, PLK3, ST3GAL6, DPYSL5, IL17RD, FRYL, PNCK, MCHR1, GPR4, NECTIN2, GTF2A1, AKAP9, CLNS1A, LYPLA2, KAT2B, SSH1, MANEA, THNSL1, FLII, ZNF546, ZNF563, PRDM15, RHOF, HSBP1L1, NUTM2B, ZNF766, YARS1, ZFR, KRCC1, GFPT2, PFKP, C2orf42, MRPL45, HR, CCNC, FBXO10, HECW2, IMPDH2, LIG3, DCLK3, A4GALT, ZNF451, RAPGEF2, PAK1IP1, RFPL3, IGF2BP1, JAZF1, DYRK1B, IFFO2, TBC1D5, SENP1, TACO1, HERPUD2, BCL7A, PEBP1, ZNF404, CNTRL, ZNF24, DPPA4, FAN1, FGF19, CDC42BPA, ICMT, ANXA5, MAP3K8, RPS6KA4, S100A11, NAMPT, PLCXD1, CLDN14, NAA40, TRIT1, DNAJB11, RNF113A, ALDOC

Column: mmc2.xlsx-TCGA-THYM-Unnamed_1
Genes (515): SUPT7L, ELMO3, PTK7, MSL2, WBP4, CWC22, PRXL2A, ZNF709, ELL2, ZNF107, CCDC66, HERC6, TIA1, YY1, TOR1AIP2, SLC50A1, PSPC1, RSPH6A, ZNF660, RSAD2, E2F7, KIAA1143, ICE2, ZC3H4, DGKD, ZGRF1, ZNF624, LTO1, USP44, HELLS, ZNF681, MIS12, LCE1B, SPP1, SRD5A1, NFS1, S100A9, SLC11A2, TMEM263, RAB13, MAP3K14, MED4, HELZ2, CPSF7, SNAP47, BNIPL, GPC2, NIPBL, VTA1, TMEM127, DTX3L, ATP6V0A2, PPP6R3, PPIF, CDK18, RPAP2, FITM2, NOL4L, CAMKK1, FTH1, GPBP1L1, ZNFX1, DNASE1, S100A16, KATNAL1, P4HA2, LTAP1, BCLAF1, ZNF345, N4BP2, HSPA9, VANGL2, SYNCRIP, PELO, ADI1, SLC16A10, C21orf91, CTCF, CBX5, KRT5, ZBTB14, KHDRBS1, SRSF6, IFT88, CCDC166, RNF19B, ORC3, ADAR, DUSP3, DHRS11, ZNF726, ZBED11, IGSF9, CEP78, GLRX2, FGFR1OP2, CGGBP1, KPLCE, ADIPOR1, GLMP, MEX3C, CBFB, EMX1, CRAT, TMEM126B, RNF138, ZKSCAN7, IQANK1, AP4E1, PEX11B, OAS2, KRT6A, SLC22A5, S100PBP, MPZL1, GPRC5C, OAS1, PHYH, RNF145, SUOX, ZNF711, NOCT, FAM111A, DR1, SRSF10, ZNF93, LYPD5, GPNMB, LSM14A, TMPO, LAD1, UBQLN4, JARID2, SPTSSA, VAMP3, IFIH1, CTSL, MOB1B, TRIM24, ZNF529, WDR48, EXO5, ZNF92, F11R, ILF3, TRAT1, CRB3, ZNF559, ZFP92, SCAF4, IRF6, DCST1, CDK6, CDC42EP4, RAET1G, SRXN1, ADM, PLCD3, ETV7, LMNA, PRPF38A, MAPRE3, C5AR1, TTC32, RUFY3, CYB5R1, NSDHL, TSEN34, PPP4R2, POLR2M, NCBP3, ATP6V1E2, SHQ1, NECAB3, ZNF43, RARS1, BTF3L4, PEA15, TSLIG3B, ABHD4, GLCCI1, C1orf52, PKM, MAPRE2, ZNF584, SFPQ, TMEM109, CCDC88A, HAX1, MMS22L, COQ2, FOSL2, CCDC18, GFI1, SCML2, TRIM13, TRIM47, EIF4E1B, NUMBL, PLA2G4C, CENPQ, TMEM63B, RPH3AL, HOOK2, ZNF493, PLAUR, PSEN2, MCCC1, GPR87, PCK2, ZNF439, BCL11B, CEP43, INIP, GJA1, AK9, STX2, THBS3, IFI27, ABI2, PLA2G4E, MAP3K7, SLC28A3, CD1B, ZNF519, LCE1C, CDKN2B, ZNF431, ZNF492, TCN1, MX1, TOMM40L, PAFAH2, NDST3, SSBP2, RMND5A, REPS1, PRLR, TIGD1, EFNA3, GAREM1, BNIP3, CDCA7, APH1A, PCDHB16, FANCF, HMGB1, SP4, PLEKHG5, SPR, TAF1B, ZRANB3, ABCF3, LRFN3, OTUD7B, TNFSF10, USP38, SDHC, TIMMDC1, TOP2B, RAB7B, PWWP2A, LRRC32, EGLN1, PDIK1L, RBM12, AFF2, ENTREP3, MAT1A, ZBTB7B, GABPB1, CEP57L1, SASS6, MYH14, PNRC2, ATP6V0E1, RHOV, PIM3, REST, SPMIP4, KBTBD2, TGDS, NUCB2, ESCO1, ZNF367, MINDY1, ZNF280D, LDLRAD4, TCF12, SLC25A44, NAA40, SIAH3, LRRC34, ODF2L, COPS7A, MT1G, CES3, PARP9, AVPI1, RAB3A, C4orf46, PSIP1, SLC39A14, NR1I3, THBD, IL17RC, ARHGEF4, MAPK6, TTF1, NFIC, ZFP1, PLCH1, LCORL, RAB29, KCNAB3, TMEM144, CD2AP, ZNF708, HDAC1, XKR6, STC2, DCAF6, ALDH1B1, ZNF100, ALMS1, CERKL, TRDMT1, IFI35, TARS2, NINL, USP18, TPD52, RBBP4, LZTFL1, ING3, PIERCE1, UBA2, ARL8A, SQSTM1, ZNF195, KLHL23, PPP1R8, METTL21A, NDUFS2, UPF3A, SRSF4, ZFAND5, CPNE2, HBS1L, RBM26, B4GALT3, CALHM2, LPIN3, MSH2, SPDL1, DEK, PUM2, NUPR1, PRDX6, WWC1, CCL8, LCE1E, FLAD1, EVA1C, HNRNPA3, VDAC2, C6orf62, CEP85L, MESP2, ATG4C, GAS2L1, IL22RA1, MCCC2, CYP4F8, RPIA, KIAA1586, NECTIN4, GBA1, TMEM150B, SRSF1, ZNF85, ZNF197, SLC25A23, GALNT7, CTDSPL2, BARD1, SMIM8, NKIRAS1, CHD1, ZFP69, MBOAT7, ZBTB2, PPIL4, NDRG1, HILPDA, ENAH, EPB41L1, CRY1, WDR41, SLAIN1, KIFAP3, AKIRIN2, GKAP1, IFIT1, UBP1, GOLPH3L, PI4KB, MGAT4A, LY6E, ADAM15, NKAPD1, JAKMIP2, P4HA1, MAPK8, GYG1, CEP57, ZBED5, ZNF235, UBE2J1, DCP2, DCST2, CLUH, ZNF799, CDKN1A, PFKFB4, ZNF443, CS, EFNA4, ASL, PNP, PEX19, TMEM123, GLTP, TRAM1L1, C18orf54, CCDC82, RASGRP1, NECAB1, C1orf216, SNRK, GPI, IL1RN, RTTN, ARL15, DENND1A, BRPF1, FSD1L, HNRNPA1L2, NR2C1, ASF1A, NREP, NCKIPSD, C1orf56, CIART, SLC35E4, GM2A, SPAG16, SLC4A9, TSPAN14, RTP4, ZDHHC9, FADS6, CCNC, TBC1D8, PSCA, SMARCE1, PRMT6, PLOD3, PGM2L1, DUSP12, SSBP3, TMEM40, QSOX1, THAP12, PTBP2, PTBP3, ANXA9, ARHGEF37, LAP3, KMT5B, BRD7, SCAMP3, ARPP21, MYO16, RBM11, GPALPP1, KIN, HNRNPH3, SUV39H2, CSNK2A2, MTF2, ZCCHC3, AHNAK2, ACVR2B, TOX, CERS3, CCNO, ANG, MAPKAPK2, HNRNPD, FAM131A, ARSF, ALDOA, RFXAP, HNRNPDL, SLC39A1, NUP50, MGAT4B, USP49, IKZF2, RAB26, SDSL, SLC35A1, NFYB, ZNF451
